Paper: PMC5716433
Source: Rummagene, which extracts columns of genes from supplementary tables. Genes are given as human symbols even where the study used another organism, and not in the table's order.

Column: ijmm-40-06-1719.nxml--Gene_symbol
Caption: (UBE2R2), and Sma- and Mad-related family 4 (SMAD4), were the most crucial target genes (**Table III**)  Crucial target genes in the microRNA-gene-network (degree >3)MAP3K2MGAT4ATGFBR1UBE2R2SMAD4PRPF40APARVAACSL4ENAHJAG1PDE4DE2F5DCCPPM1AIGF1RCDC25ACPEB1NLKFZD3PPP1CBUBOX5BBC3ACVR1C
Genes (23): CPEB1, NLK, BBC3, UBOX5, PARVA, IGF1R, DCC, CDC25A, PPM1A, PDE4D, JAG1, ACSL4, PPP1CB, E2F5, ACVR1C, TGFBR1, MGAT4A, PRPF40A, MAP3K2, ENAH, SMAD4, FZD3, UBE2R2
